Paper: PMC12142786
Gene lists read by software from the paper's tables and supplementary files (Rummagene). Names were converted to human gene symbols, whatever the organism studied; row order is not kept.

Column: mmc1.csv--substanceBXH; mmc1.csv--geneSymbol
Genes (634): A2ML1, ABCA12, ABHD17B, ABHD5, ABI3BP, ACAT2, ACP3, ADAM17, ADCY7, ADGRA3, ADGRF4, AFF1, AFG3L2, AGL, AGO1, AGO2, AGO3, AHNAK2, AJUBA, AKR1C1, AKR1C3, AKR7A2, AMOTL1, AMOTL2, AMPD3, ANK3, ANKRD27, ANKRD29, ANKRD37, ANKRD49, ANKRD50, ANKRD6, ANO1, ARAP2, ARF6, ARID4B, ARK2N, ARL14EP, ARPC5, ARRDC4, ASF1A, ASH1L, ASNSD1, ASPM, ATAD2B, ATG2B, ATP10B, ATP11A, ATP11B, ATP7A, ATR, ATXN7, ATXN7L1, AUTS2, B3GNT2, B3GNT5, BACH2, BBIP1, BBOX1, BBX, BCL11B, BCOR, BDKRB2, BICDL1, BIVM, BMAL1, BNC1, BNIP3, BNIP3L, BPGM, BRIP1, BST2, C1D, CA12, CACNA2D1, CAMSAP1, CAPN3, CAPNS2, CAT, CCDC14, CCNA2, CD207, CD274, CDH19, CDH26, CDK17, CDK8, CDKN2B, CEACAM5, CEACAM6, CEACAM7, CENPC, CENPF, CENPU, CEP55, CEP63, CERS6, CES2, CETN3, CH25H, CHL1, CIART, CIPC, CLDN17, CLIP4, CLK4, CLPX, CMPK2, CNKSR3, CNN3, COL21A1, COQ2, COX11, CPOX, CREB1, CREBZF, CROT, CRYZ, CSGALNACT2, CSNK1A1, CSRP2, CST6, CTNNAL1, CTNNB1, CTPS2, CUL5, CWC27, CWH43, CXADR, CXCL10, CXCL11, CXCL9, CYB5A, CYP1B1, CYP2C18, DAAM1, DACT2, DBF4, DCK, DCUN1D4, DDX60, DEGS1, DEPDC7, DKK1, DMXL1, DNAJA4, DNAJB6, DNAJC27, DOCK9, DPP8, DPYD, DR1, DSC3, DSG3, DST, DTD2, DYNLT2B, DYNLT3, E2F3, EAF1, ECT2, EDNRB, EEA1, EED, EFEMP1, EFS, EGFR, EGLN3, EIF3C, EIF4EBP2, EIF5B, ELF5, EPB41L5, EPHB3, EPSTI1, ERC2, EREG, ERMP1, ERO1A, ERRFI1, ESRP1, ETS2, EXOC8, EXOSC8, EXPH5, F2RL1, FAHD1, FAM110C, FAM13B, FAM174A, FAM20B, FAM220A, FAM3B, FAS, FBXL16, FCER1A, FEM1B, FGFBP1, FIP1L1, FMR1, FOSL1, FOXE1, FUT2, FZD10, GALC, GALNT7, GATM, GBP1, GBP3, GDAP2, GDF15, GFM1, GK5, GNAI1, GNB4, GNPDA2, GPNMB, GPSM2, GRHL2, GSDMC, GUCY2C, H2AC6, H2BC21, H3-3A, HADH, HAS3, HBS1L, HDAC4, HEBP2, HERC5, HERC6, HES2, HID1, HLF, HMGCR, HMGCS1, HOMER1, HOOK1, HOOK3, HPF1, HPGD, HS3ST3A1, HS6ST2, HSDL2, HSPA1L, HSPA2, IAH1, IARS2, ID4, IDH3A, IDO1, IFI27, IFI44, IFI44L, IFI6, IFIH1, IFIT1, IFIT2, IFIT3, IGF1R, IGFBP3, IGIP, IGSF3, IL18, IL24, INTS2, INTS6, IPPK, IRS2, ISG15, ITGA2, ITGB8, ITGBL1, ITPR1, ITPR2, ITPRID2, JMY, KANSL1L, KAT2B, KBTBD6, KBTBD7, KCNH3, KCNK7, KCTD7, KDM3A, KDM7A, KIAA1958, KIF13A, KIF16B, KIN, KLF10, KLF3, KPNA5, KRAS, KRT15, LACC1, LANCL1, LDLR, LGALS7B, LIFR, LINS1, LMBRD2, LMO7, LPAR3, LRRC57, LRRC8B, LSM11, LYPLA1, LYPLAL1, MACIR, MAGI3, MANSC1, MAOA, MAP3K3, MAP3K5, MAP4, MAP4K3, MAP4K4, MAP7, MARVELD2, ME1, MEGF9, MEIS1, MEIS2, MEX3C, MIER1, MIMS1, MIS18BP1, MN1, MOB4, MRPS9, MSMO1, MTCL1, MTF1, MTIF2, MTMR2, MTR, MUC15, MXI1, MYC, MYLIP, MYNN, MYO1B, MYO6, NAA15, NADK2, NAMPT, NAPG, NCKAP1, NDC80, NDUFA5, NFE2L2, NHSL1, NIPSNAP3A, NKIRAS1, NLRC5, NME7, NOTCH2, NPC1, NQO1, NR1D2, NRBF2, NRIP1, NT5C3A, NTRK2, NUDCD1, NUP35, NUP88, NXT2, OARD1, OAS1, OAS2, OAS3, OLA1, OMA1, OSBPL10, OSBPL1A, P2RX7, P2RY14, P3H2, PANX1, PAPLN, PARD6G, PAWR, PCNX3, PCSK5, PDE7A, PDSS2, PDZD2, PDZRN3, PEG3, PER3, PGAP4, PGGT1B, PGM2, PHF3, PHLDA2, PHLDB2, PIBF1, PIGW, PIKFYVE, PITPNM3, PLA2R1, PLAA, PLD1, PLEKHA1, PLEKHA5, PLEKHF2, PLEKHH1, PLK2, PLOD2, PLSCR4, PLXDC2, POC5, POLB, POLE2, POLR3G, POU2F3, PPAT, PPIG, PPP2R2B, PPP2R3A, PPP2R5C, PPP4R1, PPTC7, PREPL, PRIMA1, PRKCI, PRKX, PROS1, PRPF40A, PRUNE2, PSPC1, PTGR1, PTPN13, PTPRB, PUS7, PYGL, QSER1, RAB22A, RAB28, RAB3GAP2, RAB5A, RAD50, RALGAPA1, RALGPS2, RAP1GDS1, RAPGEF5, RASAL2, RB1, RBM15, RBM25, RBM4, RBMS1, RBMXL1, RCOR1, RECQL, REEP1, RELCH, RFX3, RHBDL2, RINT1, RIOK1, RIT1, RMND5A, RNASEL, RNF139, RNF6, RPLP2, RPS6KA5, RRM1, RRP15, RSAD2, RTP4, RUMY1, RWDD3, S100P, SACS, SAMD12, SAMD9, SAR1A, SATB1, SAXO6, SC5D, SCD, SCRN3, SEH1L, SEMA3C, SERPINB11, SERPINB5, SERPINE2, SETD2, SETD9, SGCG, SH3D19, SH3RF2, SHB, SIPA1L2, SKIC3, SLC16A14, SLC16A5, SLC16A9, SLC24A3, SLC26A2, SLC2A13, SLC39A10, SLC4A1AP, SLIT2, SLK, SLMAP, SMARCA5, SMARCAD1, SMPDL3A, SMPDL3B, SNX13, SNX18, SOCS6, SOWAHC, SPINK5, SPRED2, SS18L1, STAT1, STK11IP, STXBP3, SYNE2, SYPL1, TACC2, TAP2, TBC1D12, TC2N, TCEA3, TCERG1, TDG, TDRD7, TENM4, TET3, TFAM, TFB2M, TFCP2L1, TFDP1, TFRC, TGFB3, TGS1, THAP5, TIAM1, TIPARP, TIPIN, TMCC1, TMEM106B, TMEM117, TMEM161B, TMEM33, TMEM40, TMEM45B, TMEM69, TMEM80, TMF1, TMOD2, TMOD3, TMPO, TMTC3, TMX3, TNFRSF19, TOGARAM1, TOP2A, TOP6BL, TPPP, TPRG1, TRIM13, TRIM16, TRIM22, TRMT11, TRNT1, TRPS1, TSEN15, TST, TTC22, TUBD1, TXLNG, TXN, UBR3, UFL1, ULBP2, UPF3B, USP25, USP32, USP38, USP6NL, UST, UTP23, VCPIP1, VMP1, VPS37A, VPS4B, WARS2, WASHC4, WDR75, WEE1, WTAP, XAF1, YEATS4, YOD1, ZBED5, ZBTB1, ZBTB33, ZBTB44, ZBTB7C, ZC3H13, ZC3H8, ZDHHC11B, ZDHHC13, ZDHHC21, ZFP62, ZFP90, ZFYVE16, ZFYVE26, ZHX1, ZMAT3, ZNF121, ZNF266, ZNF326, ZNF365, ZNF367, ZNF430, ZNF462, ZNF529, ZNF532, ZNF600, ZNF750, ZNF814, ZNHIT6, ZSCAN31, ZUP1, ZZZ3

Column: mmc4.xlsx-Sheet1-genes
Genes (21): AGO2, ANKRD6, CA12, EAF1, EFS, FAM13B, HES2, HS3ST3A1, IL18, MYNN, NRIP1, POU2F3, PRKX, PUS7, RBM4, SC5D, SLC16A9, TFB2M, TGFB3, TIAM1, YOD1
